Paper: PMC10916192 (part 3 of 3)
Source: Rummagene, which extracts columns of genes from supplementary tables. Genes are given as human symbols even where the study used another organism, and not in the table's order.

Column: 12967_2024_5037_MOESM9_ESM.csv--NOC2L
Genes (1421): PAFAH1B3, CBX5, RAC3, MGAT4B, SRSF9, RBCK1, VEGFB, MAP3K8, MDK, SMS, CLSTN1, SIVA1, RAC1, MRPL20, C8orf82, CYB5B, FPGS, SURF4, ICAM1, CDC20, MAP7D1, DEK, RPL37, OSMR, CAPG, GMFB, RAB5C, XRCC5, CDC16, RPL12, MT2A, ASF1B, ATP1B1, STK11, MYC, FBRSL1, REPIN1, SFPQ, PRMT1, RAB8B, MARCKSL1, SSRP1, PLTP, BABAM1, HNRNPL, DAD1, SH2D4A, TNIP1, SRSF7, COL6A1, ATXN7L3, NDRG1, WASF2, TRIM8, COL4A2, WDFY1, SRP14, B4GALT2, VOPP1, INSIG1, FN3KRP, FLNB, RPL31, SLC25A1, SSR2, EMP3, CNBP, KANK2, ZNF598, TKT, WBP2, TAGLN, CXCL2, ST3GAL1, CDCA7L, MFAP2, PIK3R2, FDFT1, JUN, CDC25B, EDF1, NRSN2, MAD2L2, LAPTM4B, PBX2, RHOG, GSDMD, TSPO, U2AF2, HNRNPAB, RPL32, RPS23, MFN2, PIEZO1, OAZ1, CST3, PXK, SMC4, UQCRQ, HNRNPA3, AP2S1, HSPA8, FSTL1, FAM89B, NDUFV1, ATP6V0C, MAP4K4, H1-0, CLIC1, SLC35B2, COX8A, NR1H2, TIMP1, MBTPS1, SPATS2L, HEXB, ARF3, DGKZ, DNMT1, IDI1, PPIA, OTUB1, UNK, GNS, CHD4, SLC25A10, LBR, SAT1, CNTNAP1, HMGB2, MCL1, SURF1, GADD45A, SUN1, PHB2, RNASEH2A, EXOC3, ADAM15, SEC14L1, PARP12, COPG1, SLC38A1, ZDHHC3, CD9, STAT3, NELFCD, UNC93B1, ORMDL3, MAPK3, ADAM9, NCOA7, AIP, BDKRB1, ZNF358, MGAT2, DCTN2, PAF1, PRDX5, RPS16, GNPTG, NPC2, SHKBP1, PHC2, RPS28, TTYH3, CD151, MYL12A, MED24, FADS2, AGAP3, AP1G2, TRIP6, SH3BP4, NDUFS8, CD63, PLEKHJ1, QPRT, SLC66A2, SNRPD2, H1-2, SPCS2, EEF2, HMGN1, DNM2, CDC42BPB, ZFP36L2, PIK3CD, CTNNB1, HIF1A, PEA15, MYBL2, PRDX2, STMN3, KPNB1, CHTOP, CDC42EP4, NDUFA11, TMED10, MEGF6, MRPL4, RPS14, DCXR, LMNA, S100A13, EMD, VKORC1, PPP1CC, THOC6, MACROH2A1, NNMT, FKBP2, SMARCA4, MYH9, RHOB, ADI1, DYNC1H1, EIF3K, HEG1, ANXA2, DNAJB6, EIF3I, RPL11, PRC1, RPL36AL, ATP6V1F, CHMP2A, SCOC, MBD3, SART3, RYK, CTSZ, CENPM, ZFP36L1, LAPTM4A, ACTR3, SLC2A4RG, TLN1, PGAP6, RPS26, GNA11, CLUH, CRIM1, SLC39A8, CCAR2, SEL1L3, SLC20A1, APLP2, CAPZB, SF3B2, AGPAT2, RPL23, PHF19, SLC3A2, UBE2V1, AGPAT1, FLNA, SNRPA, SREBF1, FADS1, H2AZ2, PICALM, GNPDA1, CAP1, FBXW5, GADD45GIP1, NAMPT, DNAJC5, FKBP10, COL1A1, TXNDC5, ATP6V1G1, CCNL2, PA2G4, FLII, GRN, PHGDH, ADAR, ILF3, COTL1, CYBA, FN1, ERCC1, KHSRP, DHCR24, KIF22, FBL, TPX2, MED16, BCAT1, ABHD17A, MEX3D, SLC39A6, UBE2I, SLBP, DRAP1, GLS, SLC50A1, NID1, ITM2C, FARSA, GAPDH, SRRT, NOSIP, PLAT, CRABP2, UBE2S, AHCY, EGLN2, SF3A2, WDR1, PDCD4, RPL22, RAN, TPM4, STUB1, FLOT2, PNKD, RPL7A, OAZ2, SERINC3, EZR, TMSB4X, C1R, RAD23B, IFITM3, SLC2A6, FAM174C, RBM4, TNRC18, ALDH3B1, ALDH1A2, MGST3, NHERF1, ADD3, TNFAIP2, CCNL1, MPDU1, PARP1, RANBP3, AAMP, UBXN1, SLC39A13, PHYKPL, CERS2, CRB2, TALDO1, CSRP1, CDK4, TIMM13, ZNF580, SYPL1, ST6GALNAC6, DPH1, LY6E, P4HB, RAD21, TMA7, RARRES2, LGALS1, ATP2A2, PSME1, KRT8, BCAM, CRK, RHOT2, STT3B, WRNIP1, ZMYND11, PSMA2, CTSD, NUCB1, CALU, MAT2A, TRAPPC5, AP2A1, ZYX, BAX, C3, TPD52L2, ATG101, OBSL1, MRPL55, SLC38A2, RAD23A, ECHS1, NAA10, TRAF4, DAG1, MPRIP, ASXL1, MTCH1, TRMT112, PCM1, TRIM28, RAB8A, CFL1, SLC7A5, NCOR2, APRT, PFDN5, HIGD2A, MVP, TFRC, NR2F6, MTFP1, RPS27, DAPK3, PTPRF, CCDC85B, AP1S1, DMKN, BCAP31, SET, RPL37A, PTGES3, RPS3, PODXL, PHF23, NPLOC4, SLC25A3, NPTN, CAPN2, RHOC, MGAT1, PSMC3, ADRM1, TPM1, SERPINB6, BCKDK, IFITM1, PTOV1, EIF4A1, LRRC61, PRCC, NDUFS7, GINS2, SCARA3, FBLIM1, PRKCSH, ACTG1, STAT1, HDLBP, PTP4A2, POLR2A, CHAF1A, RPLP2, FSTL3, AURKB, CRIP2, RHOA, POLD1, RPLP1, TRIP10, RAB34, SUPT4H1, MRPL38, ECH1, RPS19, STARD3, SLC39A1, MRPS18A, MRPL14, SHC1, CBX1, UCKL1, RAB11B, VAPA, PDZK1IP1, RALB, VDAC2, STMN1, VPS28, POLR1D, ITGB1, ELF1, ISYNA1, MYO1C, NUP62, PPP4C, CUX1, CAPN1, VIM, HMGN2, SRM, R3HDM4, PSMA1, CYB5R3, HOXA3, COLGALT1, ELOVL1, DHX58, IFNGR1, SOD2, HMGN4, RPS24, JUP, SCAF1, NAA38, PRSS23, TMEM245, PYCR1, TRIB3, NDRG4, DHRS3, MAP3K11, PXN, LMNB2, ANKRD11, KDELR2, KRTCAP2, MRPL49, SSU72, SIGMAR1, ID1, MDH2, MT1E, ARL6IP5, CSTB, RPL13, CEBPB, ACTB, SETD5, CDKN1B, SKI, ACP2, RBM39, GRK6, CLU, CKLF, CALM2, PLXNB2, AMD1, RFTN1, TPM3, ZNHIT1, SLC39A14, UBC, NDUFB10, GNB1, SNRNP200, RNF26, DUSP1, COL8A1, UBALD2, ITGA5, LSM14B, BBLN, RPL38, BID, C12orf57, SERPINH1, ERRFI1, EPSTI1, SLC35B1, INPPL1, KLC1, MBNL2, PPIB, MXRA7, GRAMD1A, ETFB, YIF1A, EIF1, KDELR1, MYL6, CPNE7, IRF3, RPL13A, DSTN, MAPK12, PTMA, DDIT4, YWHAH, NDUFB7, MTPN, BLVRA, TYMP, NEK7, PSMB3, SMAD3, RPL10, RPL26, CD59, OSER1, UBE2H, CIC, CTSB, CALM3, TNFRSF12A, ELOF1, SLC39A7, CSNK1E, CYRIB, HMG20B, DEAF1, C1orf198, FBLN1, SRSF1, GRINA, MRPS2, ELP5, DDX39A, APOE, JAK1, BAG6, ALDH1A3, CUL1, NUCKS1, TK1, COL5A1, TECR, HMGA1, IFI6, ZMYND19, PTTG1IP, HNRNPU, LASP1, PRDX6, AJUBA, MBNL1, USF2, TBC1D17, TEAD1, ZDHHC7, ARF1, WEE1, MTSS1, NINJ1, DNAJC7, LGALS3, ZFAND6, MAP2K2, GIT1, LAMP1, POLD2, ISCU, CTDNEP1, ZFYVE21, EIF4B, CHD3, THBS2, EID1, METRNL, HDAC7, RECQL4, PDLIM5, MRPL12, GNB2, IMPDH2, IMP3, PPP1CA, ALKBH5, CUTA, PIM1, COX6A1, COL4A1, WDR6, SRP68, TBC1D10B, GYPC, EPN1, AP2M1, JDP2, GNAS, NIBAN2, SLC25A39, NFIX, NSMF, UBE2E1, HNRNPM, CNN2, AMDHD2, HNRNPA1, CALM1, B3GALT6, DEGS1, AEBP1, LAMC1, RDX, PKN1, PGAM1, ARHGEF1, CRELD2, SPTAN1, THY1, CKAP4, STOM, HOXB2, FAM120A, NUMA1, SLC16A3, SEZ6L2, DCTN3, ACTN4, GPX4, ALDOA, PTGIS, RCC2, CTNNA1, PDLIM2, CSK, CDC42EP1, SF1, GSN, BAD, RFNG, HES4, VAMP5, ANKLE2, RPL27, CIRBP, OSR1, FIBP, C1QL1, CAPRIN1, HERPUD1, MVB12A, CHMP1A, SLC1A5, DPP4, TFAP2A, TM2D2, RPL28, CDCA5, TRAPPC2L, UBA52, QTRT1, PPP6R3, SRSF3, POLR2E, CDC37, ROMO1, PSMB10, NR2F2, BMP4, FUS, TRAPPC3, SHFL, DBN1, ZFAND3, YDJC, PFKP, AKT1, RPS6KB2, FKBP8, EIF3G, STARD7, TMPO, IGF2R, MICAL2, ID3, MLST8, SLC38A10, SSR4, PAK4, NCAPH, MLEC, RAC2, WARS1, TRABD, ANXA1, SAE1, TBCB, PRPF6, PARP9, WT1, BCAR1, EBNA1BP2, PTBP1, ICMT, AUP1, FKBP1A, RAB35, CD81, CPT1C, SARAF, MRPS24, ATXN10, ARPC5, FTH1, RALY, TMEM259, LTBP4, SLC43A3, RPS8, CREG1, MX2, E2F4, SUB1, TSR3, SSBP4, FASTK, FEN1, RNPS1, CHMP4B, TUBB, LAMTOR1, DTX3L, LDLR, CAPZA1, H2BC12, PKMYT1, GNL3, PCBP2, HNRNPH2, IER3, IER5L, TPI1, EIF4A2, SHMT2, SCAMP4, TMUB1, PDLIM1, USP10, LAMB1, BMP1, RNF181, HSPA1A, PDIA6, PYGL, IFRD2, NUDT1, PDLIM7, BANF1, YPEL3, SIRPA, NAP1L1, SEPHS2, POLR2H, RAB11FIP1, JMJD8, ITGA3, ATP6AP1, CALR, TPT1, PSMC5, CYSTM1, RACGAP1, H1-10, PKM, PIGQ, COMT, TMEM9, DUS1L, IRF2BPL, ATF4, EPAS1, TCEA2, CDCA4, PARP10, EIF4A3, SH3BGRL3, NFE2L2, GPR137, KRT18, SQSTM1, RRAS, TBCE, SRSF5, MRPL24, MXRA8, ANXA11, PPIF, MRPL28, LAMTOR4, HCFC1, MTA2, NCLN, ESYT1, SHB, C12orf75, TMEM203, TMBIM1, CTNNAL1, ARHGAP18, PRELID3B, ATP13A3, PSMD6, MYL12B, HGS, IQGAP1, RPS4X, RANBP1, SLC9D1, RAP1B, RPS19BP1, SPRY1, TUBB6, CKS1B, CUEDC2, ESYT2, MATR3, OST4, EHMT1, PPDPF, ARAP1, IL1R1, FXYD5, BIRC5, PLSCR1, GOLPH3, MAN1B1, VASN, TNS3, RPLP0, MRFAP1, EEF1A1, RPS25, YWHAZ, SNRPD3, PACSIN2, ERP29, SPARC, BCL2L1, TACC3, ZNF503, BTBD2, MFSD12, RAB13, GET4, SDHB, AGPAT3, PFKL, GPRC5A, MTDH, SCD, ZNF207, SSNA1, CDT1, IL6ST, FURIN, DVL1, NDUFS2, RERE, RFC2, CTTN, MKNK2, AGRN, NME3, TOP2A, BOK, MSLN, SRSF6, PLOD2, STAT6, TNNT1, CTBP1, EIF4G1, ARHGEF12, FLNC, EIF6, GSK3A, PRDX1, TM9SF2, LSM2, CRIP1, LAMA5, PABPC1, PRPF19, COX6B1, COX4I1, IMMT, LSM7, TMEM205, NEMP1, ASS1, BSG, TSPAN3, RNASEK, PMAIP1, JTB, MYADM, TIMP2, ARHGDIA, RPS15, SEC61A1, PSMA7, TSC22D4, ARL16, RPL23A, HSBP1L1, TMEM123, MRFAP1L1, MRPL11, BCL3, RCC1, FKBP5, LGMN, SNX25, LITAF, GNAI2, CDKN2A, OPTN, HNRNPF, ALYREF, ISG15, TMEM132A, PTGES2, RPL7, VDAC1, RPL15, RNF5, PDAP1, SHARPIN, AURKAIP1, CLIP1, CDK5RAP3, PDXK, MCM7, PRDX3, NUBP2, CLCN7, WDR45B, CSNK1D, COPS6, FBLN2, SEMA3B, GATA6, AGTRAP, RPS5, TWF2, LZTS2, SLC15A3, NAPA, RRM2, MAPKAPK2, FGFRL1, CLDN1, ZNFX1, TRAF7, TGFBI, PXDN, NCOA4, TCF25, GPS1, PALM, DNAJB1, GDI2, SUPT5H, ARPC5L, COL18A1, IGFBP4, TMEM43, NISCH, RNF187, CDV3, LRP1, SRP9, CLTC, ARL6IP4, EHD1, APEX1, RPL29, RASSF1, ANAPC2, ASAP1, LMAN2, CDC34, EIF5A, VEZF1, SP3, POLR2L, NDFIP1, RNF220, HOXA5, ID2, TRIM25, YWHAG, ERGIC1, IGFBP3, PIM3, IFITM2, CDC50A, MAP1LC3B, CCT2, RBFOX2, TPM2, EIF4EBP1, BST2, MEIS2, TNFRSF1A, MRPS34, MCM2, CCDC80, DAB2, CYC1, SENP3, FOSL2, TMEM109, TMEM141, MRPS7, MGRN1, USP22, DDIT3, UBAC1, CIZ1, PLP2, SECTM1, HSP90AB1, KRT19, HPCAL1, RUVBL2, IGFBP6, CAPZA2, MAZ, OSBPL9, TAF6, SNX5, JUND, C6orf62, CTSA, PIH1D1, MCM4, KLHL5, E2F1, MRPL54, ANXA5, PPP1R15A, RBM38, MRPL32, B4GALT5, PTMS, ECI1, MRPS15, ARFGAP1, FCGRT, AHCYL1, NFIC, CHMP5, SRRM2, CDK2AP1, SCYL1, CPSF1, RPL36, CAV1, CKS2, ACSL3, CLTB, MED25, CTDSP2, RNF145, BAIAP2, GLRX5, NFE2L1, ARPC1B, WSB2, PPP1R14B, NR2F1, NHSL3, YTHDF1, TM4SF1, GPR108, EEF1D, LRRC42, NTMT1, PHPT1, MMP14, CANT1, STIP1, SLC75A1, AP3D1, EMP1, ATP1A1, GUK1, RPL35, SERPINE1, CBX3, NFKBIA, DVL2, KRT7, ATP6V0B, H2AX, FSCN1, DAZAP1, SPPL2B, FAM32A, RPL41, FTL, TMSB10, QKI, TADA3, EEF1G, RAB31, RPUSD1, STX10, SLC25A6, ATP6V0D1, HSPA1B, FDPS, MYL6B, OGFR, EPHA2, CARM1, MTA1, PNKP, RPS29, HSF1, RPS7, AKR1B1, HNRNPDL, WDR82, REEP4, CORO1B, NT5C, DAPK1, QSOX1, NDUFA13, MPZL1, PSMB6, TCF3, WDR54, BUB3, GNG12, ACIN1, CORO1C, DDX5, CNP, S100A16, RER1, S100A6, BCL2L12, DDX17, CHD2, RPL18, NEK6, ACADVL, SLC7A7, FAU, S100A10, GABARAP, ENO1, TMEM147, B4GALT1, DDX3X, HNRNPC, VAT1, UBE2M, RPL10A, RPL36A, ATN1, NADK, RAB14, CTBP2, DDB1, DNAJC8, RPS6, GANAB, MPST, GAMT, EXOSC4, ADD1, JUNB, LAMTOR2, RAB1B, ANP32A, CLIC4, PSAP, RPL18A, WDR18, RABL6, ALCAM, CIB1, MAF1, BLOC1S1, ARPC4, RTN4, GRHPR, NDUFS3, RPS12, SEMA3C, TMUB2, UBALD1, SNX1, RASSF7, DPP7, PPP2R5C, TRA2B, CHPF, UBTF, NDUFV2, TUBGCP2, TMEM165, TCIRG1, LTBP3, EWSR1, RPL9, GSTP1, CD164, MUS81, C19orf53, HCFC1R1, PLEC, HSPB1, PLK2, SH3GL1, HIGD1A, RPS15A, MCFD2, RPL26L1, ARF6, SON, STRN4, HELZ2, APH1A, PNPLA2, PTK2, CSNK2B, SULF2, RPS21, SREBF2, BRI3, SUMO3, CTDSP1, AHNAK, IFT25, POLDIP3, ODC1, UBE2C, MLF2, ADARB1, TOP1, FLOT1, PSAT1, CARS2, NME4, NACC1, UQCR11, OSTM1, TOMM5, MCM5, MYRF, GPAA1, EIF4H, GIPC1, TUBB4B, DYNLL1, ANAPC11, TAGLN2, ANP32B, PTK7, YWHAQ, RARRES1, CARHSP1, TMEM258, COPZ1, UBXN6, EFEMP2, SBNO2, PFN1, ENC1, ASPH, VPS51, CYP1B1, DPM2, MYDGF, NELFB, EHD2, ANO6, PCBP1, GMPPA, TSPAN4, RPL3, XBP1, UBE2J2, IRF2BP2, RPS2, TLE1, ARL8A, C1QTNF1, BUD31, IFI35, AMOTL2, MANBAL, ACP1, RPS11, NICOL1, LGALS3BP, DDX41, DYNLT1, EIF5, MFGE8, AKT1S1, SDF4, HSPA9, TMEM54, SDC4, HNRNPA2B1, RTN3, PSMG3, KLF6, SLC25A11, CSNK1G2, ISOC2, CDK9, RPL8, FASN, RPL19, COPE, TXNIP, TXN2, PRELID1, NFKBIZ, ANXA3, EIF3D, MGME1, ACTN1, SLC4A2, RNF167, H3-3B, STK24, LSM4, LPCAT1, PLD3, CENPB, SAMD4B, SRSF2, SORBS3, CNOT12, HDGF, PSMB7, IRAK1
